Paper: PMC6534060
Source: Rummagene, which extracts columns of genes from supplementary tables. Genes are given as human symbols even where the study used another organism, and not in the table's order.

Column: fonc-09-00415.nxml--Specificity
Caption: protein was either the same between CyTOF and FC, or was higher by CyTOF (**Table 3**)  Comparison of MFI and MMI from healthy PBMC donorsLAG3CD27CD28CD254-1BB (CD137)TCRγδCD57CD103Ki67PD-1CTLA4CD127TIGITTIM3CD39FOXP3Granzyme BPerforinFasT-betHeliosCXCR5CXCR3PDL1CD45RACD45ROIgM
Genes (21): ITGAE ITGAX CXCR5 CD27 ENTPD1 CD28 NCAM1 CD274 CD19 CD8A CD14 CD33 CD4 TNFRSF9 IL7R PTPRC CXCR3 CD34 CTLA4 TIGIT B3GAT1

Column: fonc-09-00415.nxml--Unnamed_0
Genes (15): CD274 TIGIT CXCR5 TBX21 HAVCR2 CD28 FOXP3 IL7R ENTPD1 ITGAE CD27 B3GAT1 CTLA4 CXCR3 LAG3
